Source: Rummagene, which extracts columns of genes from supplementary tables. Genes are given as human symbols even where the study used another organism, and not in the table's order.

Genes (13): MME, CD19, ANPEP, CD6, CD2, CD9, CD14, FUT4, CD8A, ITGB2, CD4, CD5, CD7
Column: EPI4-9-2342-s001.docx-2-Unnamed_0; EPI4-9-2342-s001.docx-3-Unnamed_0

Paper: PMC11633709
